Paper: PMC8820906
Source: Rummagene, which extracts columns of genes from supplementary tables. Genes are given as human symbols even where the study used another organism, and not in the table's order.

Column: JO2022-8757656.nxml--Gene
Caption: developed TFBS based on 6 hub TFGs, including TRPC1, TRPC3, TRPC6, TRPV2, TRPV4, TRPM8 (**Table 1**)  Six TFGs-based signature markedly correlated with patient outcomeTRPC1TRPC3TRPC6TRPM8TRPV2TRPV4
Genes (6): TRPV2 TRPV4 TRPC1 TRPC3 TRPM8 TRPC6
